Paper: PMC13560305 (part 1 of 3)
Gene lists read by software from the paper's tables and supplementary files (Rummagene). Names were converted to human gene symbols, whatever the organism studied; row order is not kept.

Column: 11658_2026_986_MOESM4_ESM.xlsx-Table_S3_TaqMan_Primers-Table_S3_List_of_TaqMan_primers
Genes (8): NANOS3, DAZL, ACTB, TFAP2C, DDX4, GAPDH, DND1, SOX17

Column: 11658_2026_986_MOESM5_ESM.xlsx-A_Cluster_0-gene
Genes (1109): M6PR, CCDC6, BORCS5, EIF4EBP3, NBPF12, IFT27, ACADM, MME, RPL8, SPATA13, PPARGC1B, DMGDH, RIOK2, GXYLT2, ATP6V0A1, AMACR, SLC35F3, KIAA0513, NIT1, RIOX2, TBC1D14, MRPS23, TNFAIP1, NT5DC1, L3MBTL2, RMND5B, TPM4, HDAC3, NQO1, STOX2, CMC1, PTPRJ, RPS25, BBS4, C5orf34, SOD1, CCNB1IP1, ETFDH, CASP7, SMIM30, MTRES1, PIGV, SCAPER, TRMT44, COX7A2L, BRDT, RRP9, TARBP1, OCEL1, IMPACT, ST6GALNAC3, MTM1, SERPINI1, VCF1, RND2, ZNF71, ENTR1, FTL, WRAP73, SIRAL1, PRR7, MPI, RRP12, COG7, ALDH4A1, GART, AKR1A1, RPL27, BBS9, FRAT2, KLRG2, COMMD3, BEND4, RPS2, GSS, DPEP3, SARS1, MTHFSD, KGD4, SPATC1L, MYADM, CACNA2D2, TPK1, FANCE, TUBE1, NTPCR, RPTOR, ZNF823, PSMB10, ACTG2, DLL3, MED11, ZNF263, KDELR2, TCL1A, PPAN, VAT1, ATG2A, PNPT1, TRIML2, PTPRA, NF2, ERVW-1, PDCD2, NDRG3, CTDP1, EIF3F, BAK1, NUDT2, PTCH2, SAMD11, CEP19, PMEPA1, ACE, DDIT4L, RPL38, PRSS23, STK16, DGAT2, RAB43, RPL23, BCAS4, TAOK3, CCDC191, QARS1, CCDC33, TNFRSF1A, OTUD7A, PLTP, MRPL36, MCTP1, ZNF296, RUBCN, METTL18, GRPEL1, RPS13, VSNL1, PPM1E, NDUFB5, PTGES2, TAF13, RTCB, ACTN1, ETNK2, CMBL, LPAR2, NMRK1, TOMM70, RGS10, FBXO17, OCRL, GOLIM4, FPGT, TGFB1, TGFBR2, NFKB2, MRPL40, SRI, RPS3, HSPB1, TMEM218, KLHL12, TMEM50B, CD9, RHOC, MYCN, ATP2B1, NCK1, DDX3Y, FNDC5, ORMDL3, PPP1R14A, SLC16A9, SNRPE, GSTZ1, ID4, ITGB3BP, RPL28, TJP2, PPM1N, CCDC171, IFT46, IGFBP7, EIF3L, RPS28, NCOA1, RPGRIP1L, CREM, RPS14, NOP53, ALKBH7, CHTOP, METTL23, NOVA1, SLC41A1, BNC1, ZNF681, AQR, RPS3A, NEXN, DDX25, ZNF267, TMEM186, DCUN1D5, EIF3H, HPF1, ORAI1, AIRIM, PLCB1, POLR1C, RPS12, PLAC8, GLIS3, NAXD, KIF3B, RPL7A, RACK1, CWC22, NBAS, CHP1, EIF3K, CTSL, CLEC4D, CFLAR, CORO1B, RPS8, PKIB, GNPDA1, SH2B2, MRGBP, VARS1, TXNDC9, FMO5, SLC38A6, RPLP0, RPS23, M1AP, GNGT1, ATP2B4, RPL19, FLVCR2, BCDIN3D, RNF146, RPL23A, CYB5D2, ASH2L, AIMP1, RRS1, RAD50, PPCS, ZAN, CETN2, TRMT10A, METTL27, GRAMD1C, ALDOC, RPS27, SUCLG1, ACP1, TULP3, INTS13, UBE2E2, THUMPD3, FANK1, ATOSB, ZBTB24, GMPPA, C1orf115, RPL12, TAF12, SRPRB, OPTN, SFXN4, LRWD1, AARD, MRM3, LURAP1, RPL11, RMDN2, SRM, NUBPL, RSL1D1, PRRX2, NOB1, NUDT7, TBC1D23, HYKK, AGTRAP, RPUSD3, PWP1, TRIP6, VASH1, MIIP, TRIT1, KIF25, ZNF66, PUDP, POLD4, RGS7, RBM3, SPTSSA, DMAC2L, JCAD, RMND1, GLRX, NPM1, CFAP20DC, PYGL, UNC119, AQP3, ELK3, SLC66A3, PSD, ACSL4, AIP, GPHA2, SNW1, EEF1B2, KIRREL1, NLE1, ARPC5, CACNB3, EIF3E, VAMP3, RPL10A, RDH14, ADAM23, RUVBL1, PODXL2, ARSG, GDF11, COA7, TRANK1, APOE, SNX3, GTF2H4, ABCC2, TDRD10, HHEX, TMEM170A, PRSS41, EIF3D, SAMHD1, LACTB2, RNF114, NAALADL2, SCRN3, PPARG, OXSM, TATDN3, PXDNL, NBPF3, MIMS1, MMP24, NBPF9, DCAF13, POLR1H, SCO2, NFU1, HLA-A, ST6GALNAC1, SDCBP, TMED3, ROBO2, CHST2, ZNF584, TMEM132C, FAM162A, CDH2, MCMBP, PTP4A2, SEC63, BAG5, OXA1L, MRNIP, C9orf72, FBXO45, POLE3, MED18, RABIF, MTOR, ZNF205, EIF3M, MORN2, TXNDC15, RPP25L, POLR3GL, FBXO36, TMEM120B, OMA1, AAMDC, PIR, PDLIM7, EGLN3, PIAS3, DHODH, KTI12, GEMIN6, MRPS24, CREBRF, OARD1, BLCAP, AKAP12, PAAF1, PPA2, NACAD, SYNJ2BP, COMMD6, DLGAP3, NDUFAF2, TOR3A, SIRAL2, MLF1, CTU1, TMEM14B, STXBP1, IFT22, YPEL2, MVP, SHD, RPS29, NOPCHAP1, RPS7, FUNDC1, FNDC10, TMEM126A, ZC3H8, NDUFAB1, HSDL2, ZNRD2, IPCEF1, BACE2, NAALAD2, PDCD6, TAF9, MSN, SSBP1, SLC41A3, LPIN2, POLRMT, TMEM70, GLCE, ZYG11A, NAGLU, PSORS1C2, GMPR, GALNT11, ZNF518B, MTG2, KSR2, RPS10, LMBR1L, CENPT, PARP16, THAP7, BEND6, ETFRF1, TRMT10C, FNIP2, MTIF2, NABP2, YWHAB, ZYX, MRPL15, TMEM108, SMIM20, NDUFA12, POLR3D, WDR41, CAPN5, UBLCP1, CCDC90B, EHD4, NPM3, TBPL1, MTMR14, SCPEP1, PABPC1, NRXN2, PDLIM2, KLF4, GNAO1, HENMT1, DEMA1, LETMD1, SUMF2, TXNL1, TMEM276, SENP2, TLCD1, RPL36, ZNF585A, POLR1D, RNFT1, EEF2KMT, SYN3, DAB1, PRUNE2, SLC7A8, PPID, ZNF749, METTL5, SPMIP4, RPL18, MYCL, KAT7, NECAP2, ARL4D, SLC49A4, TMEM126B, RASGEF1A, MMP24OS, NR2C2AP, CDC42EP4, CXCL14, LARP6, SLC35F2, NEIL2, GINS3, VIRMA, LAMTOR3, REDIC1, ZNF483, LMO2, CCS, POU6F2, CRYL1, ZNF593, DND1, NTMT1, ALPL, RPL4, MICOS13, FHL2, PYGB, PPARD, ZNF684, EPHX2, MAP1A, FKBP11, S100A16, CLN5, LIPT1, RPL32, TUBGCP5, RBKS, ADISSP, RPL26, LCP1, R3HCC1L, ZSCAN32, MARCHF8, SEMA6D, DUSP11, REL, FAM229B, C19orf85, COQ5, ZNF706, SIRT5, PYY, MVB12B, CCNDBP1, UTP25, OXLD1, PAGR1, C1QTNF4, ABCC12, HEXIM2, SYS1, NXT2, CHODL, SH3PXD2B, SGF29, SYTL4, LIAS, CD83, VCL, IPO4, GAB2, RPL5, C6orf89, HPRT1, NSA2, SMIM13, CREBL2, ERG28, RPS18, WNT2B, FHIP1A, CLYBL, ALDH9A1, ACOT7, AIG1, THAP8, ZSWIM5, C4orf46, SYT2, WNT2, RARS1, SEC24D, SPACA9, ATP8B2, TPCN2, RPL24, B9D1, HDDC3, ECE1, TOMM7, EEF1AKMT4, SNAPC2, PLPP5, GLIPR2, TSLIG3A, BTF3, WDR46, ABHD11, TMEM101, RPL36A, CRIP1, RPL37A, TRMT1L, RANBP2, C15orf61, IMP4, MRPL57, RNF135, VSIG10, RRP15, SLC66A2, RORA, MFAP1, ELP4, HIGD2A, INTS8, P2RY14, SLC2A11, VPS37B, STK10, RPL35A, SLCO1A2, KIFC3, SLC1A3, A4GALT, GLI2, RAB29, PGM1, DTNB, HLA-E, DDX19B, TPP1, INSIG1, BOP1, LIPT2, EXOSC5, TATDN1, TDRKH, CEP83, ABCE1, ZDHHC9, SLC35A1, JAZF1, DSTYK, LGALSL, CCDC144A, IMPDH2, ZNRF1, DDX23, PEX5, CDC25B, CCDC117, APRT, RASL10A, ALKBH2, OXT, COPS4, FKBP14, ST8SIA5, ZCWPW2, SLC7A6, GALNT8, GDI2, SHLD1, NXT1, RPL30, MRPL17, TRIM61, GEMIN8, LPP, RSAD1, SLC43A1, NDUFA8, CIMAP3, NCKAP5, MDH2, GCNT1, TRAP1, C15orf40, SIAH1, NSG1, RPL7, NFS1, SLC35A4, DHX33, HMOX2, HOMER2, DEAF1, AKAP6, DDX31, RPS5, ASNSD1, TIMM22, SLC25A13, DOCK3, TMEM144, APOC1, SHE, MCOLN1, POLR3G, TMEM266, VIPAS39, SMKR1, EMC2, DTWD1, UNC79, MIPOL1, CHCHD10, LGALS1, ZNF430, HDLBP, C1QBP, RRAD, S1PR3, EEF1A1, KIZ, RPS24, BFAR, THSD4, DDHD1, DARS2, PCYOX1, RBCK1, TUBB8, PFKM, RNF170, CCND2, SSU72, PCCB, RNF212, PSMB4, TOLLIP, HAX1, VPS26B, CHURC1, PGM2, RPL14, MRPL16, LRRC47, WDR75, TKT, ZNF675, RRP8, RBBP9, IMPA1, UBXN8, IL32, TMEM250, PUS3, TMEM14C, RPS16, WDR47, RPS20, CNNM3, SH3BP4, PIP4P2, PGD, TYW3, PPRC1, SAYSD1, SLC35D4, CHEK1, SMCO4, RPLP2, ARHGAP32, SOX15, NEURL1, PTRH1, ARHGEF33, RPS19, SCRN1, AK4, NECAB3, DSTN, NTAQ1, IRF9, INTS9, SLC17A5, MS4A12, EFNA4, PTRHD1, RSL24D1, REEP6, RPL34, ABRAXAS1, TRAPPC4, TPT1, HHAT, VPS16, MRPL34, PLEKHA7, MRS2, TIMM8A, RFLNB, APEX1, E2F6, NGEF, THNSL1, KATNAL1, SFT2D1, ABHD14B, MRPL44, ENHO, CORO1A, IGF1R, NRP1, SLC3A2, RAMP2, TMEM14A, DPH5, RNF13, AP2M1, MSMO1, ACVR1B, ABCB8, MOV10, SPATS2, RPP40, ACAA2, SRD5A3, TCL1B, CDYL, MOCS2, PGLS, METTL8, SLC4A2, SLC39A11, COX6C, ZNF571, IMP3, PDK3, NDUFAF4, PAIP2B, IQCH, SLC2A13, NEK6, SLC12A6, FUT4, CFAP68, ANGEL1, LHPP, SLC30A8, TIMM10B, RAB20, YIF1A, TMED8, TMEM42, PSTK, HLA-DPB1, NOA1, RPSA, CPNE8, ATG3, LAMA1, MED10, SLC9B1, TOMM6, GABRB3, PEPD, HSD17B8, FASTKD1, PCMTD2, ZNF581, ZNF93, PTPN2, RCBTB1, SAP18, PGM3, ATG101, RAB6A, MAP3K8, LYPLAL1, ZNF239, DPPA3, PPIP5K2, EMG1, ELOVL5, PHLDA3, RIDA, PDCD11, DLG2, CAP1, NEFH, POP5, PELO, RNH1, ATIC, NENF, PTN, RPP21, PLPP3, ATG4C, PCOLCE2, KATNAL2, TIMM9, DIS3, WDFY1, LYRM9, LLGL2, FGGY, CCDC86, FAM234A, COG2, FSTL1, GPR153, HSPBAP1, LANCL2, DCAF4, IFTAP, ACOXL, LPIN1, AHCYL2, FRMD6, TRMT5, RITA1, RPS6, MAP4, ADAMTS19, OPCML, SUCLA2, SUGCT, RPS26, ANKHD1, FGD1, GAS6, ACADS, SMIM29, URB1, EEF2, NIFK, SMARCA5, SLC37A1, ABCC10, RPL15, ISOC2, TNNT1, STPG2, SFMBT2, MRPS12, NR1H2, RPL29, FBXL20, PTS, QPRT, FLYWCH2, MIF, MED19, RPL6, EML2, TOMM22, EEIG2, UFC1, AASDH, SUSD3, NALF1, SMAD9, TPST2, NACA, MTNAP1, BTBD8, TNFRSF21, DZANK1, EMP3, NFE2L3, SEPTIN10, PRKCA, SRRD, DMRT1, PLEKHA4, TACC2, UBIAD1, PHF24, ELOVL3, MRTO4, METTL1, PTPRT, PTGES3L, FNTA, CD47, SLC25A43, SCD, RPS15A, FGD4, VIM, IFT74, ACTC1, DIPK1A, OSGEPL1, ZEB1, THG1L, NBN, FBL, MSC, UMPS, DPYS, TXN2, ZNF394, PREX1, MAP7D3, GID4, MDN1, TNRC6C, MRPS25, COPS7A, HUS1, RB1CC1, PIGH, ACOT9, HMGCL, PYCARD, ZSCAN21, TPM2, PLLP, CRYM, ASTN2, FHL3, PCP4L1, UQCRH, DPPA4, LDAF1, CCDC107, AGMO, SBDS, DDX20, TMEM69, ELP6, TRPM4, MAPDA, NRIP3, NEU1, GLT8D1, NRBF2, PCLO, IGFBP6, RPL9, RPLP1, TMEM123, ZNF775, KANK4, POLR1E, RSU1, MYL9, COQ8A, SH3BGR, RPS4X, FAM227B, GPRC5C, S100A13, SRBD1, HTATIP2, GRWD1, DEPTOR, LIMA1, ZSCAN2, SCFD2, SEM1, NIPA2, BEX2, RPL37, CPT1A, MGMT, GLUD1, SDK2, WDR74, ROR2, KLF3, ACTR5, ZHX1, RSPRY1, KLHL35, IRX4, HLA-DPA1, RFXAP, GK, ABCF3, GTPBP8, TTC39B, ADD2, CABYR, INA, SERPING1, TMEM134, PRKAB2, SGCG, RPL22L1, RHBDD1, TRIM6, DGKD, RETREG2, ST3GAL4

Column: 11658_2026_986_MOESM5_ESM.xlsx-C_Cluster_1-gene
Genes (1836): CFL1, METTL26, PPM1K, SYPL1, ASL, TSTD1, ARHGAP4, ZC2HC1A, MBD3, GIPC1, DEPDC7, MRPS9, OGFRL1, UCK1, FAM169A, ORC4, MARCHF2, ZNF358, SAMD12, FIBP, SLC16A3, ZMPSTE24, HTR7, PRRT1B, AGPS, COMMD7, MT-ND2, NT5C3A, JAG1, TMED10, ATP6V1C2, MANSC1, COMMD2, RAVER2, SLC4A7, G6PC3, TMEM141, TRPC6, FAM20A, HDAC2, CD24, TMEM216, CALR, SEMA6A, CLK1, RBM15B, FBLN1, SOSTDC1, SMARCA2, PORCN, FRY, METTL21A, TARBP2, USP22, RBMS3, SLC25A35, PIK3R1, PLEKHA3, GMFB, SEC11A, SMIM14, MGST1, STAU1, ZNF787, IFITM2, RETREG1, TIMM8B, IGSF10, POGK, B3GAT2, REEP3, C12orf75, TLE5, PRLR, CSTB, BARX1, RWDD3, JPT1, TSLIG3B, H1-0, DNAJB6, DBN1, PDE3A, UTF1, NCK2, PLXNA1, EPHA4, RBFOX2, CBX5, IFI27L2, MT-ATP8, CREB3L4, MARVELD3, ISYNA1, DNAJC9, CKB, RAB1A, CASP3, HDAC9, SMIM15, LSM6, LEO1, CYBA, TDG, XTBD1, RAB9A, RNF20, CST3, GPR39, APPL1, DPF3, NPTN, VGLL4, TXNDC5, NPFFR2, SRSF8, UQCR10, TUSC2, TMED7, TENT5C, SAMD3, NKAIN4, BLVRA, GRTP1, MAGOH, DHX15, SERPINF1, ATP5MK, TXK, CD109, PLS3, NOL7, RAB34, TBC1D4, PPIB, DR1, FGFR4, PHACTR1, ACTB, COBLL1, CRPPA, TUBGCP2, RGS6, CRELD2, SNRPN, EXOC5, RIMS2, PIM1, SLC38A1, FAM9C, UCKL1, PIGX, LMNB1, PRPS1, DBNDD1, GPR27, CCNO, ATP6AP1, HNRNPM, CENPX, COMTD1, NHERF1, UGCG, SACM1L, PIN1, IGFBP2, LINGO2, CCDC141, CDC42EP3, DNAJB9, UMODL1, ICMT, EMC9, ZNF608, KDELR1, ATG4D, RIC1, TCEA2, RPS27L, SELENOT, UBE2M, TPI1, PARVA, ATP8B1, RASL10B, TJP1, PNRC1, CDX1, ATP13A3, GDPD2, PTDSS1, SLC35A3, PSPH, ATP23, VPS36, CRLF1, EXTL2, KCNMB4, FKBP1A, ALG1L2, MED8, TARDBP, CHMP6, KLF6, TRMU, GSTO1, L3MBTL4, PCBD1, SPRYD4, RALY, YWHAH, PFN2, ABHD12B, TRIOBP, CYC1, ZBTB1, TMEM62, MGAT4B, SLBP, DRC4, MT-ND4, SLC75A1, CTTN, BPNT2, UBL4A, SOWAHD, BORCS8, HSPA5, SLC25A4, CYTH3, PATJ, MCFD2, SSR4, DHX29, MT-ND1, DOCK2, SAT2, POLR2E, ENY2, MAPK9, MAPK6, RPA1, TSR2, DHRS7, MYO6, ATP6V0E1, KAZN, TMEM45B, CTNNAL1, PPP1R1B, TCTN2, HSBP1L1, ABHD8, EMID1, MAP9, CEBPZOS, BLOC1S6, CD320, GRB10, FIBCD1, GNAS, HMGB1, FAAH2, RPS19BP1, ZNF124, DAP, PLA2G12A, CENPVL3, TIMP1, RIC3, AHR, HDIP1, PRPS2, MT1E, ADA2, CSNK1E, DYNLL1, SERPINE2, SCOC, KIAA0930, TCHP, TBC1D16, SLC39A1, NUBP2, FMC1, GSTA3, CREB1, NEDD8, CLN3, VDAC2, SLC71A1, CD46, NAPA, LRCH1, FBXO9, C3orf38, BBX, C12orf76, CLVS1, MMP2, CXorf38, GCSH, SLC35D2, LY6E, PRKCSH, VAMP2, ATG2B, ATP5F1B, PSEN2, PEMT, ARHGEF35, NPFF, PWWP3A, ARID1B, GFOD2, ART5, HDGFL2, GALNT7, LRPAP1, PBX1, GPAM, ATP5PF, CISD2, HNRNPAB, SPATS2L, NMU, FXYD6, SFRP2, CAPN1, FDX2, NDUFA13, PRDM14, SRP9, PKD1L1, SLC35A2, MBD2, SH3BP5, CTIF, NRBP2, SERBP1, EPHA7, UBA5, NPIPA5, KLF7, MPG, S100Z, STARD3NL, ID1, PKP3, AP5M1, SNRPA1, FLOT2, PRDM1, SAP30, NDUFAF5, TNKS2, SSR2, COL4A1, CPD, PRMT1, TUBB3, MT-ND3, ITGA9, TRPT1, EMC7, PLPPR3, PDHA1, GNG5, TWSG1, RYBP, NIPSNAP2, NREP, ANKRD46, BNIP2, MOSMO, CMTM8, MORC4, SLC20A1, BCL7C, HSPA14, MCM7, EIF4G1, PHPT1, FAM241B, FGF12, TENM1, GRSF1, HES4, DCTN6, PBRM1, MPV17L, STK25, NLRP7, ST8SIA6, COX7C, ENPP1, BZW2, TMSB10, LMBRD1, PHACTR2, KDSR, CPQ, SRP19, MOAP1, MAP2K4, NPDC1, CILK1, MYO5C, ISG20, COA5, SHMT2, KLHL29, LITAF, NIT2, CPSF4, SCD5, YPEL3, CD276, HNRNPA2B1, SORL1, PDIA4, UFL1, LNX2, STOM, BECN1, VAMP8, MRPL19, G6PD, AMT, PHYH, MOSPD1, VDAC1, SLK, ZNF618, VASH2, BRK1, COX8A, CAMTA1, ARL6IP1, CHMP4B, FURIN, ZNF814, CARD19, PIGT, P4HA2, WASL, TUSC1, TMEM184B, HSPE1, RALGPS1, TMEM178A, COX17, DPYSL3, CCNG1, LEPROTL1, DPY19L3, PRMT2, WARS1, NIPSNAP3A, TSPEAR, MBNL3, ARRB1, ATP6V0B, ZBED11, H2AJ, POLM, MARCKSL1, MT2A, KRT19, UBC, ECH1, OSGIN2, GPX7, SH3GLB2, IFI16, MTDH, CEBPA, FAHD1, CASP6, RCN2, SOX11, NUB1, CADPS, PTPN5, FAHD2B, RFNG, BSCL2, LAMA2, C5orf24, EFR3A, DSP, CERS4, CELF2, MOGS, ARMCX3, MCOLN3, ARPC2, MED16, FXYD5, DDT, FAM120A, CBFA2T3, TFDP2, CNTNAP2, EMC4, SCGB3A1, RBM7, ZDHHC16, FBXL17, OSBPL11, TPD52L1, DHRS4L2, SYT16, ADGRA3, TRIM56, F11R, RGS12, NKIRAS2, STMN1, DHCR7, ZNF414, DKC1, ANKRD13D, SEZ6L2, MMD, TDRP, GADD45G, CCPG1, AKT1, SPRY4, BSPRY, ITPR1, NUCKS1, LMO7, MMADHC, GUK1, MARVELD1, MANBA, WWC1, ZNF24, GGNBP2, C12orf57, ZMAT4, GCNT2, FBRSL1, SCYL1, OCIAD2, PLEKHJ1, LACTB, SORT1, CST1, ARFIP2, OSBPL9, HIF1A, ACOT13, PIP4K2C, ALDH2, AK3, RB1, JMJD8, LPGAT1, KHDRBS3, ATP6V0C, DDAH2, LRRC61, RNF6, TXNDC11, STK32B, HSPBP1, FXYD3, VKORC1L1, B3GAT3, SUCO, ANGPTL4, KCTD6, CTPS2, SARAF, AP2B1, CDK2AP1, SFXN5, NBDY, CD63, GSPT2, CASP10, CRIP2, RNF213, ZNF326, RPS11, CDC42, ARID3A, GALNT1, KIAA1191, FBXL6, RPAIN, DNAAF4, SPCS1, PCDH7, PINLYP, SCYL3, MORC2, PCNP, PPM1H, UTP3, LOXHD1, ZNF644, SCGB3A2, GSTA4, TRIQK, CREB3, TOM1L1, ATAD1, RTL8B, BICDL2, TSLIG1, HSD17B12, HABP4, MXD4, MFGE8, PDXK, ABRACL, RPRM, SPSB3, ZNF254, BPHL, GLOD4, B4GALT6, ELF2, MT-CO2, MRPS33, CPNE3, C8orf82, PLCD4, NUDT11, FAM89B, GPX2, EPCAM, MRPL50, FMN1, MAP1B, MIS12, MBIP, SMIM1, AIFM2, WDR83OS, ZHX2, MAML3, NOP10, GFUS, ITGA2, ATP11B, UBE2E3, TOR1A, TMEM60, NTM, CCDC47, FBLIM1, CTSD, GALNT13, MAP1LC3B, ICA1L, MSRB2, MMUT, NUP210, BID, CPNE1, DECR1, CLEC2D, ZDHHC12, ADORA2B, ACOX1, CAMK2N1, NUDT14, NAA20, NAA10, STARD10, WNT3, ITGB4, TRIO, ITM2B, ANKRD18A, MT1F, HOMER3, UBXN6, ERP44, ARL6IP4, TFAP2C, LSM7, CRTAP, IFITM1, GNPTAB, SERINC1, TMEM131, ZNF232, NCALD, SUMO3, SDHAF1, CNDP2, TXNL4A, GRINA, TMED2, ARG2, RBX1, LIN7C, CHLSN, DUSP14, CCNG2, FYRD1, PPP1R14C, EPHA1, NPHP3, GEMIN7, PKN1, SCG5, SORCS3, NDUFB8, SNRNP48, TMC6, MYDGF, MCRIP2, SELENOW, RTL8A, NECAB1, FUCA2, LYAR, COX7B, NSUN5, PDIA3, C6orf120, SAV1, KIF3A, ABLIM1, STK33, TENM2, SPARC, CCDC92, RNASEH2B, LAMTOR4, NALCN, RAB13, LAMP1, ST6GALNAC5, ITGAE, RCC2, TSG101, PDPN, TMEM150A, ZDHHC4, ARHGDIA, OLFML3, GALNT17, TMED9, CAVIN3, NBEA, PPP4R3B, LTAP1, DSG2, F2RL1, SLC35B1, LBH, ATP5IF1, MTMR4, NFKBIL1, DRG1, NCSTN, SLC16A4, PERP, IFT57, TPBG, ASMTL, STK38L, LAMTOR1, B2M, MIMS2, CLDN6, FAAP20, STARD13, LRIG1, SRGAP1, ZFYVE21, FAM184A, UBE2Q1, RBM24, KIF5B, CCDC51, FSTL4, ENSA, ANTXR1, HSP90B1, DNMT3A, B3GNT4, ACBD5, CDH3, BAG1, OSTC, HNRNPH3, TAGLN3, EIF2B5, GRID2, MLLT11, RNF145, RILPL2, ARFRP1, NGRN, LSR, RNF7, OXCT1, ADI1, MAPK10, CAPZA2, TES, RBM4B, HNRNPA0, E2F5, EFL1, CMTM4, SINHCAF, EEF1AKMT2, TSC22D1, S100A10, TACC3, RAB11A, EID2, ZNF48, NEDD4L, SLC25A42, DYNLT3, MYO1C, ATP6V1G1, CREG1, PMAIP1, IL17RD, L3MBTL3, POLR2G, VPS26A, EGFL8, NEB, APP, RRM2B, CCDC50, DLGAP5, NDUFB10, SLC4A11, ZBED1, NRN1L, SH3RF1, RCN1, MT-ND4L, NDUFA1, ERC2, NANOS3, APMAP, GSTK1, MT1X, IPMK, PEBP1, STAC3, TCF7L2, TMEM63A, BATF3, DRAP1, SOCS4, LMAN2, EDA, CAMKK2, ZDHHC21, DGAT2L6, DNLZ, MEIS3, PVR, OTUB1, EGFR, DNAH11, IAH1, TMTC1, KHDRBS1, POLE4, UBE2S, GLA, RNF43, ZNF391, FAM3C, UBE2D4, SMDT1, ERGIC1, PPFIBP2, NUCB2, ARHGAP18, RASSF2, TMED1, UPP2, IFIT5, KIF9, DAG1, VPS28, NEK3, STK24, IBTK, ANKRD9, KLHDC2, ITGB1, H2AC25, ITM2C, LRRFIP1, DEDD2, CCL26, TPGS2, NDUFC2, SEC11C, MOB4, FRMD5, AAK1, GRAMD1A, LEFTY1, ZNF600, RPRML, GSTP1, MED17, GNAL, IRS4, CLDN7, IL6ST, CHID1, NRBP1, GPR160, SLC35B2, TAX1BP3, MITD1, MAT2B, PPIA, SERPINB9, SLC33A2, ANO6, FGFRL1, PTTG1IP, CALU, FH, DNAJC4, DNAAF2, CYFIP2, CERS6, ARL6IP5, PTCD1, PPP1R9A, SHISAL2B, AKR7A2, ELAVL1, CTXN1, DOCK5, REEP5, MYEF2, SNX4, EMB, PCDH11X, ALDH18A1, LARGE2, ATF4, VWA1, ACOX2, TMEM98, KIDINS220, HILPDA, GNG10, UBE2V2, LRAT, APBA2, ACTR1B, ASCL2, NAT14, NIPSNAP1, ASAH1, IGSF8, FAM162B, CD59, IFI27L1, PTPN13, PTOV1, ENOPH1, HSBP1, ZBTB38, SEPHS2, REPIN1, TNFRSF19, HNRNPR, NDUFB2, TINF2, RAB31, NICOL1, MRTFA, TSPAN13, ATP9A, PRDX5, LAP3, NUDT16L1, SLC25A24, AEBP1, IER2, PDE5A, APEH, ZNF649, CLDN3, TSEN15, PTAR1, FEM1B, BEX3, CDC37L1, TOB1, CCDC186, MTMR2, ELOVL4, FGF18, RNASEK, CLTB, MFAP2, ROMO1, CCDC167, SRP14, SYK, BRCC3, SNRPB2, MANF, RCOR2, TAX1BP1, JTB, UROD, OAZ1, CERS2, P4HTM, HAGH, MAP7, RTL8C, CKAP4, PDGFC, RIMOC1, FAM124B, DOP1A, CRYBG1, GSTA1, YWHAZ, PAPSS2, CTSC, HLA-C, MTARC1, GCHFR, THOC7, FSCN1, PSMD10, CTNNBIP1, BSG, PNP, MT-ATP6, AMER2, SPINT2, STUB1, ERH, C13orf42, MAP1S, USP33, PPTC7, MBOAT2, TMED4, HDGF, TP53I3, EXOC7, HPGD, FNDC4, TIMCC, KMT5A, LGR4, PSAT1, GLRX2, BTBD2, TBXT, UGDH, BDH1, RANBP1, PLCB4, CALM1, CGAS, ALS2, PLBD1, EIF2AK2, ABCA4, RO60, LYG2, PACS2, MAD2L2, OSBPL8, RSPO3, GPSM3, ETV6, MRPL23, DDX39B, RAC1, SCAND1, SBNO1, PLEKHG4B, GPR108, HAPLN1, ARL6IP6, SLC36A4, IFNGR1, BAD, ANXA3, TCEAL9, TIMM17B, HMGA1, MRPL58, RNF5, CDH5, RNF19A, GUSB, BTG1, CORO2A, PDHB, ARL16, TUBA1A, CSRP2, ADGRV1, CDK16, MAP3K20, ARHGEF10, HMGN1, CUTA, KCNT2, SELENOF, ABHD17B, PPP4C, TRAF4, BST1, GINS2, TOPORS, RTCA, UNC13B, RAPGEF5, WDR36, PCBP1, FLVCR1, CLCC1, NFIB, NDUFA7, DYNC1I2, IMPA2, KCNQ3, SLC39A6, OVOL2, STIM2, ADIPOR1, DPM3, SRRM1, MKNK2, TOP2B, CNOT8, PARP8, AGO3, ECI1, CACYBP, EI24, PRMT6, PCLAF, BRI3BP, S100A11, DCUN1D1, ETV1, TMEM132D, STMP1, ENO1, ACSF2, DDHD2, MARVELD2, ATP6V0A4, EFEMP1, MGST2, SYF2, ZNF511, ECHS1, SELENON, CIB1, ZC3H7A, BMP2K, ADCY2, SYN2, CHST12, DOP1B, TEAD2, EBP, MAPK1IP1L, ANOS1, IDH2, PRKRA, ARF5, SUB1, PAPSS1, ANKRD35, CNMD, FJX1, SOX4, COPS9, CDK2AP2, PPP1R14B, ESRP1, ANTXR2, ALDH7A1, TERF2IP, MAN2B1, GSTA2, SYT1, TM2D1, HERPUD1, PTMS, TUBA1B, AACS, NR2F6, CSNK2B, TRIM14, GPX4, DSC2, CCDC124, ING4, AHSA1, ACVR2B, PRDX4, TRAPPC6A, TBC1D8, SCCPDH, BCAP31, USE1, XKR6, THAP5, EPN1, SLX9, OLFM2, CHST15, NCOA4, MT-ND5, MRFAP1, PYCR2, PIERCE2, PARP1, ASRGL1, BICD1, ZFPL1, TCEAL8, ANTKMT, DTWD2, DDA1, GRHPR, CNPY2, LRP5, ATP1B1, CADM2, CNTN4, SSUH2, BAZ1A, CEP170, FGF13, HSF2, CABLES1, PROM1, PPDPF, RNF113A, YIPF3, MRPS34, DTD1, RAB14, LEPROT, CHMP1B, RAB27A, ADAMTS17, MT-CO3, ERVH48-1, JADE1, ATP6V0E2, CERK, ZDHHC2, KHDC3L, PDAP1, MRPL10, CCDC88C, MAGED2, FRYL, TADA3, NT5C, TRAPPC1, USP53, GPX1, UCHL1, ZNF184, RBBP4, KRT8, RAMP1, MAGEF1, IRX6, HRAS, USF3, NELFCD, AFF2, UQCC6, LAMA5, MICOS10, FRMD4A, HYAL2, TM9SF1, PHLPP2, CNP, MTHFS, HDDC2, CCND1, MTHFD2L, NEIL1, GGH, ARL5B, HK1, TMEM167A, SH3BGRL3, TUBB2B, LRRC8B, PPP3CA, DNAJC19, DLGAP1, DLGAP2, WRNIP1, COMT, STT3A, VMA22, DDX18, BTN2A1, ADM, PITPNA, CNOT11, CDC14B, GRK5, BMPR1A, SDC2, TMEM64, RNF187, DMKN, ADGRL3, QDPR, P3H2, GPX8, NDUFB7, UQCR11, RRM2, TOMM20, PTPRM, GRM4, KIF16B, MYL6, EIF2AK1, BCOR, AP2S1, ZNF664, GFRA1, PSMA7, HEBP2, PRXL2C, SYDE2, ADAM8, CDC20, ITGA6, THYN1, CFD, ACAA1, RAB11FIP4, NADK2, LAMP2, SLU7, NAV3, LRRC42, H2AC6, PGRMC1, BACH1, VPS35, FAM174A, DDRGK1, PRSS8, SLC38A11, LYRM1, LRP1, GCA, MAP2, UGP2, CD200, ARMC1, DUSP23, FKBP8, ELMOD3, MGLL, SMAGP, YPEL5, ANKH, SREK1IP1, PTPRK, NUDT22, TASP1, CIB2, ZC3H12C, SH3TC1, PXMP2, CXCR4, WDR27, DYNLT1, CFAP95, DNAJC10, TMEM106B, UFD1, CRELD1, CCP110, SEC14L1, MLF2, TCEA1, ACADVL, DHFR, HSPD1, PARD3B, PPP1R12A, MAD2L1, DMD, ABCC1, FBXO31, PAXIP1, H3-3A, CNN3, NDUFB6, AGPAT2, RAB17, HSPA8, VAPA, TYMS, SLIRP, AGL, GDE1, TMEM238, PDZRN3, SMARCE1, IRAG1, PIN4, RTKN, MT-CO1, EPHX4, DEFB1, MPDZ, IRX1, FOXP1, LTBP2, HINT1, ACY1, NRK, LDOC1, IVD, PKM, SCAMP5, CYB5A, GNB1, MSRA, URGCP, GNB2, MAZ, CNIH1, BRD1, MZT1, CCDC24, CYTH2, SMPDL3A, PPP1CA, FAM32A, GPAT4, PET100, SEL1L, KLHL4, FAM20C, ASAP1, PHLDA1, YTHDC1, TTC39A, APC, ITGB5, HIGD1A, TIMP2, ARHGAP17, SGCB, CLN8, CFAP410, TMSB4X, MMAB, MTCH1, SVIP, OBSL1, TMTC4, OLA1, ZFY, MFHAS1, RTN4, GOT1, RGL3, UBE2J1, PKIG, SNX7, STEAP1B, PKP2, MANEA, PSMG3, PRDX2, LRRC41, CECR2, BRMS1, IDS, PIEZO2, PLAAT3, YIPF2, LYPLA2, PCDH1, CALM2, UBL5, PRP4K, ARPC5L, XDH, ZNF320, QPCT, FOXA2, PON2, WNT5B, CACNA2D1, ITSN2, CAPNS1, C18orf32, IRGQ, MAL2, TJP3, WDR13, TOP1, HNRNPH2, NRAS, TBCEL, TIMM13, ARHGEF1, SCGB2B2, WBP1, NDFIP2, C1D, MTRF1L, FAIM, ECHDC1, PPP2CB, RABEP2, GSN, BCAM, FAM107B, BAG2, BRWD3, GLTP, FABP7, SLC25A48, TMEM9, NPC2, GSKIP, MAGI1, MTLN, COL4A2, SPRY1, PRNP, C1GALT1, HACD2, CCDC112, RBM22, DNAJB11, FBXW5, CYB5R1, CCDC32, ACTR3B, MEX3D, CD151, TRIL, ENO2, APIP, SMAD1, CEP164, DUT, CLPTM1L, SLC2A4RG, CDC73, C9orf78, ITPA, ENDOG, PQBP1, ZNF614, MAPRE2, UBE2B, MTAP, ATP10A, SEC62, FAR2, ZNF444, SSR3, FUS, PRKCE, AP1M2, POLR1F, ULK4, TP53INP2, ZBTB8B, VENTX, PTMA, WDR55, ZCCHC9, TBCA, NLGN4X, CRACD, LNX1, SLC35B3, COLEC12, NUMA1, RAB3B, HYCC1, FGFR2, TMED5, PHF19, PLK2, SETBP1, TP53I11, VEGFB, TM7SF2, TRAPPC6B, AP1B1, DUS1L, BUD31, ZNF195, MTA1, BDH2, RPS6KA3, ATP8A1, NQO2, ANK3, UQCRC1, SLC2A1, PLAAT1, CHCHD5, ATP2A3, PRRC1, ATXN7L3B, VPS29, SPDL1, CHI3L2, SLC29A1, PDIA6, MBP, FAM217B, BAZ2B, STX3, TBCB, BCAR3, MRPL28, CAMSAP1, ESAM, SHARPIN, PPIC, DCPH1, HACD1, PHF10, VBP1, SGK1, RAB11B, TIA1, SDF2L1, GNPTG, FKBP3, RBP1, MIDN, DHRS12, RSRC2, OCLN, TMBIM6, TENM3, PLEKHG3, MRPL52, ATP6V1H, CNPY3, IL1RAPL1, OSBPL10, CKLF, SPSB4, FAM221A, CA2, MACROH2A1, CANX, TPGS1, VRTN, RAB21, ACO1, UBXN4, MEX3A, TAC3, FKBP4, MT1G, UQCRQ, TTYH3, DBI, SPINT1, SPAG7, KRT18, MYL6B, SLC9D1, SBK1, PTGFRN, ODC1, RRAGA, NRG3, FLAD1, ZNF22, WFDC2, TESMIN, LAMTOR5, YIPF1, CHD3, USF2, CTNS, FKBP1B, RAB25, SC5D, BTD, ATP2A2, BIRC5, CENPM, SCAF11, TTN, RAP2A, CYP2S1, IFT25, MRPL49, B3GNT2, NDFIP1, RBFOX1, CHMP2B, F12, SNRNP27, C17orf75, NMT2, UCHL5, ZNF708, TMEM59, IFITM3, EGFLAM, COXFA4, ATP5MF, MACF1, ANKRD39, C1orf122, HOOK2, PKD1L2, GTF3C6, INSYN2B, CDH4, GNA11, PRKAR1A, RAB15, SLC7A1, H3-3B, ATXN7L3, RAPGEF4, IGF1, NLRP2, MLPH, COX14, SPCS3, BBLN, NECAP1, CD99, PATZ1, XBP1, METRN, CRHBP, ASIC2, APELA, CATSPERE, NDN, HIP1, BACE1, HLA-B, GIP, MT-CYB, RASGRP2, NT5DC2, SERF2, CELSR1, KANK3, ECHDC3, SUSD2, SHROOM4, TRIM38, LRRCC1, SMARCD1, GYPC, ABCG2, LGALS3, DNAJA2, PRKCI, CTNNA2, PTPMT1, GLO1, BMPR1B, LPAR6, CXADR, ZNF622, ATOSA, HSP90AA1, CDC50A, BMI1, SLC1A5, HNRNPA3, LUZP2, PROSER1, ZNF506, TM9SF3, CTSV, BEX4, YIPF6, PRXL2A, RFK, TUBB2A, MYL12A, H2AX, MCF2L2, TPM1, MYL12B, SNAPC1, PGAP6, PRDX6, MCL1, RAB6B, PLB1, AP1S2, LRRTM4, PLEKHM2, PDK1, RBM10, ACTN4
